Paper: PMC8102178
Source: Rummagene, which extracts columns of genes from supplementary tables. Genes are given as human symbols even where the study used another organism, and not in the table's order.

Column: main.nxml--Symbol
Caption: gene expression. We did this for 45 direct targets from the IPA Knowledge Base (**Table 4**)  Forty-six NFE2L2 Target Gene Transcripts From IPAHumanABCC3ATF4BRCA1CATCCN2CDH1COX4I1CSCXCL8DDIT3G6PDGCLCGCLMGPX2HIPK2HMOX1IL36GME1NQO1NR0B1OSGIN1PGDPHGDHPOMPPRDX1PSAT1PSMA4PSMA5PSMB2PSMB5PSMD4S100PSERPINE1SHC1SHMT2SLC7A11SNAI2SOD1SOD2SRGNTALDO1TFAMTKTUGT1A1UGT1A7 (includes others)
Genes (44): UGT1A1, PSMB2, SOD2, POMP, SLC7A11, BRCA1, ME1, PSMA4, SHC1, IL36G, TALDO1, CS, PSMA5, G6PD, SNAI2, CDH1, DDIT3, CAT, SRGN, HMOX1, COX4I1, PGD, CXCL8, PSMD4, PSMB5, NR0B1, GCLC, TFAM, OSGIN1, ATF4, TKT, PRDX1, SOD1, SERPINE1, GCLM, PHGDH, HIPK2, S100P, SHMT2, ABCC3, GPX2, CCN2, NQO1, PSAT1
